Gene lists read by software from the paper's tables and supplementary files (Rummagene). Names were converted to human gene symbols, whatever the organism studied; row order is not kept.

Genes (1291): IDH1, BPNT2, CLSTN2, STX8, SFRP1, IL12B, CCN4, B3GAT3, SCARF1, PDCD6IP, LMAN2L, KRT1, APOC1, EBI3, SORD, MMP10, CBR1, CCT5, CDH17, CLEC3B, HAVCR1, TYRO3, SERPINB1, AKR1A1, A4GALT, JAG1, CD55, CD248, EDIL3, TP53I3, ARHGAP25, NPTXR, PTGR3, RETN, CPM, FETUB, JAM3, GGH, KIFBP, AKR7A3, SNUPN, ESM1, FCN3, TNFSF8, LILRB3, TNFAIP6, ROR2, CCN5, ARHGAP1, THSD1, CLIC5, TMEM132B, TRIL, CA6, RAB21, FGFR1, TNFRSF11B, PDXK, IGFBP7, RET, KLK15, GSR, DYNLL2, EGFR, TIMP3, BTD, CD59, PTPRS, PSMD9, MSMB, LAG3, CCL14, UGDH, C1RL, CD109, HHIP, FCRLB, PLXND1, DPEP1, ABO, PRKCA, ROR1, PCYOX1, LRP8, CRTAC1, CREG1, PLA2R1, SHH, FGF2, RIPK2, PKM, RDX, CCL5, CLMP, GNPNAT1, ADIPOQ, OAF, PKDCC, GPD1, CNTN2, GBP1, PPID, GFRAL, NCF1, PLEK, C1QC, FER, IGF2R, MXRA8, LRRC32, AOC1, RNASE3, SLPI, PLAT, FCRL4, SLAMF7, FGF7, ACOT13, ACY1, CR2, GRHPR, FOLR3, HEXIM1, CCL7, ADGRF5, RMDN1, CD8A, NUDT12, C11orf68, DLK2, MMP19, LILRA6, LEPR, SPARC, CCL8, SIGLEC9, ADAMTSL1, SHANK3, CLPS, DECR1, ASL, VPS4A, ASF1A, ADH6, ECH1, C1QTNF3, HS3ST3A1, ST3GAL1, SCGB3A1, AK1, MIA, B4GALT2, INHBC, GCLM, FMOD, CCDC50, NT5C, BCHE, PXDN, SIGLEC6, UPP1, AKR1D1, LILRA2, CTSZ, GSTM3, RGMA, SPINT1, LGALS4, CD68, PRDX3, SEMA6A, CDCP1, MESD, UNC5B, DBI, DMKN, GDF15, VOPP1, VIT, ADH1A, SECTM1, SHMT1, MXRA7, NME4, USP15, PTPRU, TYMP, FSTL1, CFHR5, ACADVL, B4GALT7, OXT, CST4, NECTIN2, TAC1, GC, RSPO3, PLCB1, CNTN1, APOC3, TBCB, EGF, SCG3, PLXNB2, EMILIN3, SERPINA3, CSF1R, EPHB1, DPT, ASPH, BMPER, OBP2B, INPP5B, CRISP2, SPON1, CAMP, MX1, SIGLEC15, RBP7, DARS2, ACP6, BPIFB1, MMP7, MICA, NOTCH1, DCTD, ARFIP1, SERPINE2, PCOLCE, LAMC2, RAB6B, TFF2, GNLY, MAX, MTAP, ERAP1, HYAL1, CBLN1, CCL17, NUDT9, FAM3B, ACP5, C8G, AMBP, CD209, CLEC1B, DTYMK, UGT1A1, DLK1, GXYLT1, GFRA2, XPNPEP1, MGAT4B, B3GNT2, PPM1A, CHST12, TESC, UXS1, CALCB, MGP, MINPP1, CCDC126, COL15A1, NPW, CTSF, TGFBI, SPOCK2, CLINT1, TAX1BP3, PCOLCE2, FOLR2, GM2A, F5, SPINK1, CA10, ENTPD1, C5, SCUBE1, ANGPTL4, ART3, KLK14, ENPP7, OLFM2, RSPO1, ANXA1, PFKM, MTHFD1, TPST1, UGT1A6, IL16, MMP9, UBLCP1, EPHB6, ENO2, TPSB2, ITIH4, SNX8, MMP13, COL2A1, CFHR2, PILRA, ANXA7, ASPN, IGLL1, NID2, BOLA1, CPA4, NSFL1C, RARRES1, TRIM3, LCT, NAP1L4, TNFRSF1B, FGG, CNDP1, ROBO1, GFRA1, PLTP, SEMA7A, TIRAP, FLRT3, EFNA5, CLIC4, PLD3, SIGLEC7, ANXA2, APOBEC3G, CBLN4, ANG, CRABP2, CD33, GPX7, FAHD1, LBP, NUDT5, CHAD, ADGRE2, CHGA, NPPB, STARD5, ITPA, FCN2, ANPEP, PDE5A, NAGPA, VWA2, GALNT13, CPQ, SERPINA5, CDON, NOTUM, FKBP7, RTP4, IGDCC4, CST3, EPHA1, CTSO, CFHR4, PRSS2, HLA-DQA2, SPON2, THBS2, PLCG1, CADM1, IL22RA2, MFAP4, DKK3, TNR, FCGR2A, ENG, TXNDC15, ARHGEF25, CFH, REG4, PF4V1, NADK, ALDOC, CXCL6, TNFRSF10D, MLN, NAXE, VWA1, VAV1, MANSC1, S100A7, PGD, APOM, EFEMP1, YWHAB, TNFRSF1A, CD200R1, EPHB2, STAT3, ADGRG1, INHBA, PNLIPRP2, GCA, BPGM, KLK7, GPNMB, CREB3L4, CD58, MMP2, FCGR2B, MAN1C1, SMOC2, GAS1, TREM1, IL20RA, CPB2, ALPP, CAT, PNLIPRP1, KLB, GSN, TNFSF12, TMEM132C, THBS4, ACE, EPHA4, PLA2G2A, ST6GALNAC2, TPP1, MANF, GPC5, ITIH1, MTHFSD, CST1, LILRB1, DNAJB4, NQO1, GBP2, FLII, IMPA1, TMEM190, CPNE1, TIMP4, IBSP, CCL18, F7, LGALS3BP, CHRDL2, NT5C3A, DDAH1, DDOST, SAR1A, REG1A, HPGDS, LANCL1, IL18BP, ATF6B, CNRIP1, LYPD3, MAPK9, VEGFC, PCSK7, GLIPR2, HINT1, TNFRSF21, SRGN, LARGE1, MDGA2, CFD, TCL1A, MAN1A2, IGFBP2, FBLN5, NEK7, LDLRAP1, ACAN, COL6A1, TPST2, NPNT, PSG4, RBM17, PLXNA4, FCMR, LEFTY2, SERPIND1, AIF1L, ST8SIA6, SERPINH1, LINGO1, LAP3, STAMBP, KREMEN1, ATXN3, UNC5C, NMRAL1, PRSS22, CNTNAP2, QPCT, CD86, CD200, IGSF3, PPIL1, ENPEP, ECI1, PDHX, S100A2, FH, CALCOCO2, F11, ST3GAL6, FAS, LRP11, IGLON5, LY9, C1QTNF5, SPINK6, PGP, ECI2, IL1RAP, CYB5R2, SAT2, TBCE, BST1, RELT, ARSK, RNASE6, TMED2, RCN3, GAA, ACVRL1, APOE, KLK8, PPIE, PMM2, MATN3, MYO6, CRIPTO, SIRPB1, OLFM1, ADAM23, CTSS, CTSH, PDGFRL, CRELD1, AMPD2, AKT1, YWHAZ, RGMB, SLIT2, PHPT1, TNXB, CRISPLD2, C1orf56, IL1R2, SERPINA9, CD300A, CD274, UROD, ADAMTSL2, QDPR, APOL1, TREM2, ATP1B2, HP, SPATA20, NRP1, GNRH2, REN, CR1, MAPRE1, PSMB1, COLEC11, AGER, S100A16, HSP90B1, FGL1, SIGLEC5, IL11RA, AMY2B, TIE1, SEMA3G, EPHA10, AKR1C4, PRSS27, SPSB1, NCR1, UBASH3B, C9, FCGR3A, IL18R1, IGF1R, MFNG, NPTX2, TLL1, ACYP2, GSTM4, MET, PPCS, TGFBR3, ANTXR2, REG3G, PROK2, PSG9, REG1B, CRLF1, RTN4R, NCAM1, ADAMTS5, HAPLN1, EFNA4, METTL24, STX18, TRABD2A, GSTA1, LGR5, RGS10, PRDX1, LDHA, NMT2, GLTPD2, UBE2K, CHST4, CD5L, PSAPL1, F10, TMEFF1, IL6ST, NUCB1, SAA2, APEX1, ECM1, IL7R, SERPINE1, NAAA, PPIC, LRIG3, MTHFS, S100A4, GMPR2, PSMB4, LYN, CSF2RB, APRT, XCL2, SH3BGRL3, SPHK1, IL2RA, SELENOM, GSTZ1, FGFR3, RAB2A, RBP1, DNAJB11, PYY, IL6R, CFHR1, C1R, NEGR1, TCN2, PGAM2, NTN4, CASP3, GLRX2, SH3GLB2, AMY1A, TLR1, AMY2A, MATN4, PCDH10, CROT, LIPN, GMPR, DTD2, ARL3, ESAM, TPI1, NTNG1, GALNT16, LTBP4, BOC, CD14, EIF4B, EPHB4, DDX19A, HSPG2, WFIKKN2, SERPING1, IHH, LIFR, PIN1, VWC2, IL17B, EVL, ERLEC1, HIBCH, FAM20B, HEBP1, PRSS8, KIRREL2, ITIH3, NELL1, TPT1, OGN, AGRP, CEL, IGFBP6, B4GALT1, FJX1, PCDH9, CTRB1, ZFAND1, GHR, MATN2, SERPINF1, GP1BA, TPSAB1, PRCP, HAVCR2, FASN, COMP, PDIA5, FREM2, ANGPTL3, LGALSL, RNPEP, RSPO2, SMOC1, SH3BGRL2, IL36R, MANEA, IDI2, SELENOW, SLITRK3, FAIM, C1QTNF9, GDI2, LILRB2, DUSP28, C1QL1, CFB, EPHA5, SCO2, CNTN5, FGFBP3, CPXM1, KLK10, IL5RA, FABP1, IL1R1, ALAD, SBDS, PDGFRB, IL17RD, SLITRK5, BMP1, SPINT3, HSPB1, SWAP70, ADSS1, LSAMP, C2, CACNA2D3, CLEC4G, ELANE, CRHBP, CSK, CPOX, SMPD1, SERPINB8, NETO1, IDUA, SERPINB13, GSTM1, COL6A2, NAGK, PYGL, NCAN, CMPK1, CCL15, HAGH, F13B, MMP1, FCRL1, CRYZ, FCER2, BDH2, ACAA1, ANGPT2, SAA1, IL23R, SIRPA, TARS1, WARS1, PNP, GUSB, RNASE4, GMFG, SEZ6L, APMAP, PSME2, CCDC134, SEMA4D, MBL2, CHST11, MFGE8, NLGN1, SERPINF2, PEX14, SERPINA1, ADH5, P4HB, ADAM22, SELL, CTSE, DLL4, TBL2, LILRA5, PLG, XXYLT1, FRZB, MRC2, CEMIP2, PRSS1, REG3A, MAPK3, SFRP4, NTF3, PARK7, IL33R, RHOC, PEAR1, KIR2DL3, CXCL16, KLKB1, RNASE1, UST, VASN, HS3ST3B1, COL18A1, CCL23, LRPAP1, CPB1, ADA2, FAM20A, MCL1, GKN2, LILRA4, APLP2, AFM, SFTPD, GSTO1, ANGPTL1, CCL16, ENPP6, IRAG1, UCMA, DDX19B, HSPA1A, DOK2, GLUL, ICAM5, DSCAM, TNFSF13B, PDLIM1, CLEC12A, PLAU, VTI1B, CCL25, MIF, PLXNC1, ITLN1, CRP, LMAN2, SEMA5A, ESD, LRIG1, BTN3A3, CXCL11, RIDA, S100A6, CES1, GP6, SRL, MPO, NDST1, ADPRS, SMPDL3A, COL9A1, HRG, MANBA, ATRN, APOA5, C4BPA, ICAM1, COL6A3, RSPO4, IL10RB, APP, ST13, SPINK2, DTD1, SEMA4A, TXNL4B, DSG2, RNASET2, PLEKHA1, CACYBP, DNAJC10, DPP7, POGLUT1, FST, TXNDC5, CXCL2, NT5E, TNFAIP8, TXNDC12, CNTN4, AGO3, PAK4, ERAP2, AZGP1, TBC1D5, SERPINA10, MANSC4, ANXA11, DNAJA4, GSS, NLGN2, DSC2, MFAP2, PLCG2, FKBP4, MAPK12, TAPBP, ARRB1, GUCA2B, LUM, FUT3, PPIH, DNER, AK2, PAPPA, GUK1, IGFLR1, LGMN, SPINT2, KLK13, NTRK2, MST1, PTPRJ, AKR7A2, HADH, APOL3, CHI3L1, CFI, COCH, TEK, IFNLR1, TREML2, MYOC, LGALS9, SERPINA4, ARF4, CTSV, NCAM2, ALPG, ICOSLG, PMEL, SHC1, APCS, FAM3D, ART4, PAM, SEMA6B, ALCAM, SFTPB, HTATIP2, ENTPD5, GLCE, DCLK1, PROS1, NME2, GLRX, SIGLEC14, EDDM3A, PTK7, LRP4, SRA1, HS6ST3, ENPP5, RARRES2, UNC5D, NTRK3, MSR1, TALDO1, NANS, GPT, NCR3, CHKB, POFUT1, NTN1, GSTP1, FCN1, KL, ANXA4, PENK, EFNB2, PSAT1, WFDC1, GAS6, IGFBP3, PRKCSH, BCAT2, DUT, PIGR, C7, CHL1, LRRC4C, ENTPD6, TFF1, ARHGAP45, ALDH3A1, PSG5, QSOX2, LGALS3, SHBG, ADM, TAFA5, GRAMD1C, ENO3, BCAN, IL15RA, CRK, SIGLEC12, PDGFD, CADM2, PLAUR, LGALS7, MRC1, IL2RB, PDCD1LG2, NISCH, KNG1, QPCTL, PLXNA1, CD36, BPNT1, NUDT2, GPC1, TCN1, CNP, FCRL3, PIANP, PRTN3, NAPA, SELP, CLEC11A, H6PD, CDNF, CA13, LAYN, SERPINA12, ERBB3, SLITRK6, MUC16, CXCL1, CD177, PPT1, FUT8, BPI, TMEM132D, ADH1C, COQ8B, LTA4H, AGFG1, PIP, FAF2, LYVE1, HDGF, PSG1, AMIGO2, PCSK1, VNN2, PSG7, BLVRA, ST6GALNAC6, PGLYRP2, LECT2, ADAMTS13, SLAMF6, NOTCH3, CYB5D2, THG1L, BCAM, APOA4, INHBB, NRP2, CLSTN1, F2, PEBP1, PRKCB, IFNAR1, LONP1, ITIH2, SARS2, CST7, CX3CL1, CNTFR, CRTAM, KPNA6, ACAP2, SIRPG, NAGLU, PF4, TNFSF15, POR, FCRL6, AGRN, MMP12, GZMK, GRN, PGLYRP3, GOLM1, CD46, GABARAPL2, TRIP10, NID1, FABP2, ASAH2, TAGLN2, CD48, GNPTG, DAPP1, CHIT1, POGLUT3, HMBS, TAPBPL, ANXA5, B4GALT6, PGLS, HSPA13, PDCD5, VSIR, FHIT, RECQL, SEMA3C, ISG15, AIF1, CPN2, IL17RA, TEPSIN, FAH, HDHD2, FAM177A1, HTRA1, PREP, C6, ERO1A, AGT, SCARA5, CXCL12, DPEP2, CD300C, C3, STX7, MDGA1, OVCA2, CST2, CP, MAPKAPK2, DLL1, IL27RA, SAA4, FCGR3B, POFUT3, PTGFRN, CCL22, HBZ, ITIH5, CXCL10, PROC, TSTD1, FUT5, CTSB, EPHA2, MAP3K3, PDCD6, KLK11, FBLN1, TINAGL1, AHSG, ADH7, PRXL2A, ASIP, NAPG, NQO2, PCSK9, DARS1, AKR1B1, AP2A2, MMP8, COLEC12, ADK, CHMP2B, NEO1, SOD3, S100A12, APOH, PTGR1, HGFAC, CDHR5, COL11A2, DKK1, CA3, TMEM132A, KYNU, HS6ST1, ISLR2, POSTN, SMAP1, PPIF, MAN2B2, SERPINA11, POMGNT2, VEGFA, ASGR1, FAM171B, SVEP1, LILRB5, PSG3, RNASE2, FN1, SPOCK3, ENGASE, PNKP, NOG, CBL, PRSS57, SELPLG, HARS1, TLR3, NCK2, SPARCL1, FAM151A, PRDX6, MICB, LRRC15, PCK1, IRF3, TNFRSF17, CBR3, DEFB1, BLVRB, HEXB, TNFSF14, HNRNPAB, CAPG, CAPN2, CST5, GREM2, FKBP1B, IGSF8, IL1RN, SPINK7, AKR1C3, SCARF2, A1BG, MTIF3, NPTX1, CCL3, NFASC, PTGDS, ACTN1, GREM1, NTM, PTN, KIAA1549L, AHCYL1, C1S, CHST9, FLRT2, HTN3, EDAR, CA1, B3GNT8, ACP1, WFDC2, KDR, HK3, SPINK4, SEMA3E, AP1G2, VTA1, CTRB2, PGLYRP1, LY75, TNC
Column: 13059_2023_2993_MOESM1_ESM.xlsx-Tab_S3-Unnamed_3
Caption: TWAS of eGFRcr and eGFRcys identified 849 and 4**1**  Additional file 1. Supplementary tables listing the results for TWAS, colocalization analyses, PWAS, conditional analysis, prospective analysis and the pharmacological annotation of identified targets

Genes (49): FGF5, SERPINA1, BTD, USP24, CIMIP6, PSCA, CWH43, COG5, LAMC1, B4GALT1, AFG2B, ABCF2, NRBP1, SERPINF2, MSH6, OAF, ZNF664, FLT3, SHLD2, GUF1, CHD7, CHD4, COL18A1, NPNT, MIA, MUC1, MAT1A, YWHAB, THOC7, PAX8, SH3YL1, KLHL24, DNER, GIGYF2, DACH1, FARP2, ETNPPL, NTN5, UBASH3B, COL5A2, APOL3, ARHGAP10, SLC15A2, RAMP3, RTF1, ABO, TMEM125, NUMA1, INHBB
Column: 13059_2023_2993_MOESM1_ESM.xlsx-Tab_S4-Unnamed_1

Genes (265): BTN3A2, CHRNB1, PAX8, PARP6, PGAP3, C9, GUSB, B4GALT1, TMA7, AFG2B, L3MBTL3, NRBP1, SDCCAG8, ZNF585B, ABCF2, C2, DNER, DRC4, DACH1, CREB1, LLGL1, POLD3, MGMT, ZNF664, RTF1, THOC7, FARP2, LGALS7, ZDHHC5, COL5A2, ATXN2L, HGFAC, RMDN1, KRTCAP3, TREX1, RNF5, TUFM, NPNT, IL27, CST9, CCAR2, LRRC46, RBBP5, NTN5, CIAO1, PCNX3, RAMP3, MIA, VPS9D1, PPP2R1B, NIPSNAP2, NUMA1, UBQLNL, RMDN3, DAXX, OPRL1, NMB, LAMC1, APEH, SERPINF2, ALMS1, TSPAN33, YPEL2, SERPING1, ARHGAP10, NRG4, TRIM6, CDC14A, TMEM60, SLC7A9, C4A, CCDC157, NOTCH4, ZNHIT3, ZBTB22, CAD, PRDX1, STAT3, PSCA, USP24, TMEM151A, CSK, C8G, TMEM125, MAP3K11, HBE1, NDUFAF1, CTSS, SNUPN, ABHD12, ATP5IF1, RAD51C, DMTN, SCAMP2, ZNF436, SHF, FCN3, PLA2G4B, PIGV, CA3, CXCL10, CCT6A, INHBB, OAF, ERAP2, RPP25, ZFP57, MPI, PPP1R16A, CAPN12, ZBTB38, MICB, CYP21A2, GIGYF2, MUSTN1, IRF5, DAB2, ECM1, C15orf62, MUC13, NFE2L1, C4B, FLRT3, SHLD2, CTSB, SLC22A1, ITIH3, NECTIN2, SERPINA1, CWH43, MAN2C1, ZNF875, ENTPD6, PSRC1, GPAT2, KDM5A, TCEA3, RARG, CASP9, SYPL2, ABO, TFDP2, ABCC10, GUF1, PLCD4, GSDMB, ETNPPL, DBNDD1, FLT3, AGAP6, COL18A1, BTN3A3, SLC6A13, CHD4, BIN3, APOL3, VAT1, LEAP2, ADK, LUZP1, USP37, KLHL24, GCKR, NDST2, RNF212, ENSA, SPATA7, CPNE7, SHROOM3, COL2A1, GRB7, GSTA2, OXER1, IGDCC4, PDCD5, PPM1E, EIF1AD, CTRC, CRIP3, MST1, ZNF641, FADS3, MON1A, SORT1, ITIH4, LAMA5, MANBA, ZNF19, LY6G5B, CST3, SLC15A2, UBASH3B, FGF5, NOG, OSBPL11, MICA, COG5, CCHCR1, CELSR2, LPA, DAG1, ATP13A1, DLK1, ANKRD27, MAT1A, HERC4, DNAJB4, BTD, SFMBT1, THBS3, TXNL4A, ADAMTSL4, ASAH2B, SLC48A1, ARF5, CST7, DNA2, MIPOL1, DPEP1, NCAN, BSN, LIME1, GNL3, TMEM258, SPRYD4, MSH6, SH3YL1, APMAP, GSTA1, EIF3C, LIN7B, FADS1, CISD2, SLC26A6, INHBC, PLCG1, DNAH1, TRIM11, MYO19, PBRM1, FBXL20, TMEM127, SYCE2, FAM47E, DNPEP, YWHAB, IFT70A, BCL7B, CHD7, PRMT6, ARL16, GLYCTK, TMEM163, CDK7, SELENOH, CPXM1, TARS2, MUC1, FLAD1, PITPNC1, AIF1, CIMIP6, PDLIM4, ITIH1, ATP1B3
Column: 13059_2023_2993_MOESM1_ESM.xlsx-Tab_S4-Unnamed_8

Genes (230): BTN3A2, IL27, EIF3C, RECQL4, C2, GPAT2, DLK2, EMILIN3, CENATAC, HOXB2, NIPSNAP2, C8orf58, LIN7B, ANKRD27, RUFY2, GCKR, FLRT3, ABCC10, UBE2H, TRIM6, CST2, ARL16, PBRM1, CASP9, ZFP57, CCHCR1, ERAP2, CCAR2, ORMDL3, GSDMB, PIGV, IRF5, SNUPN, LIME1, L3MBTL3, CCDC157, OGDHL, PPM1E, CSK, BTN3A3, ZNF641, ITIH4, CPNE7, C4A, TMEM69, PRMT6, APMAP, INHBC, TPRKB, MUSTN1, CD68, UVSSA, AGAP6, GRB7, NDUFAF1, CTSS, AFG2B, PLCD4, LEAP2, FAAP24, TMOD4, RNF215, NOTCH4, TREX1, NMB, KRTCAP3, MUC1, HACD3, TFDP2, SCAMP2, THBS3, TSPAN33, DPEP1, SLC48A1, YPEL2, A3GALT2, DRC4, ENTPD6, ITIH1, BLTP3A, C4B, ENSA, FAHD2B, DAB2, GSTA1, APOC1, ATXN2L, AGER, PAX8, RNF5, AIF1, KDM5A, DAG1, ATP1B3, APEH, MED19, NPLOC4, MON1A, FADS3, DBNDD1, STBD1, GLYCTK, MAN2C1, RIT1, MANBA, CCDC77, ADAMTSL4, VIL1, ZBTB22, IBA57, VCL, NTN5, ECM1, CST9, LGALS7, DNA2, MAP3K12, ZBTB46, CYP21A2, UBE2Q2, GUSB, OSBPL11, EIF1AD, TMEM163, PGAP3, DNAH1, MPI, CDK7, GSTA2, DIXDC1, SH3YL1, NRG4, FARSA, BSN, C15orf62, CDC14A, SMLR1, SORT1, FGF7, PPP2R1B, CTSB, ACP1, METTL21A, DLK1, ITPA, TTC6, RPP25, FCN3, RPS16, NCAN, ZNF875, DSTYK, COL2A1, ATP5IF1, TMEM60, MICB, MAP3K11, FADS1, BDH2, CD86, TMEM79, TMA7, CELSR2, SHROOM3, CPNE3, MRPL41, SLC39A5, PTPN12, FAM117B, VPS9D1, HBE1, BRCA1, SHF, CIAO1, PLG, ITIH3, ZNF585B, TMEM151A, SPATA7, TCEA3, ZNF436, ZNHIT3, CEP170, IQCN, SMCR8, DAXX, ZDHHC5, TUFM, CISD2, CST3, VAT1, ATXN7L2, CXCL10, PSRC1, SELENOH, SLC22A1, DNPEP, RNFT1, ITPKA, SH2B1, TARS2, SLC26A6, ALMS1, MICA, CHMP1A, HINT1, ALDH1L1, RTF1, CHRDL2, SYCE2, MARVELD3, SFMBT1, SLC15A2, PARP6, ABHD12, FAM47E, MYO19, KAT5, LNPEP, PLEKHA3, ADK, LPA, ZNF793, SDCCAG8, MGMT, NFE2L1, PRR12, SLC7A9, ASAH2B, NRBP1
Column: 13059_2023_2993_MOESM1_ESM.xlsx-Tab_S4-Unnamed_14

Genes (307): IBA57, C4B, CA3, C15orf62, TFDP2, ITPKA, ITIH4, SHLD2, SORT1, GRB7, ECM1, COG5, ATP5IF1, SCAMP2, B4GALT1, CDK7, ATP1B3, CST3, CISD2, ADAMTSL4, DIXDC1, DRC4, OXER1, UBASH3B, METTL21A, SFMBT1, BTN3A2, MIA, SERPING1, RECQL4, SPATA7, CPNE3, MAP3K12, ZDHHC5, CIAO1, ZNF585B, GCKR, ABCC10, GSTA1, LIN7B, BCL7B, BTD, MED19, COL5A2, TMEM163, CYP21A2, TMEM60, BTN3A3, FBXL20, IL27, NECTIN2, C4A, SLC26A6, SMLR1, TMEM69, FGF7, CHD7, LY6G5B, DAB2, DNPEP, NCAN, SYCE2, RNF215, C8G, TREX1, YWHAB, TPRKB, DSTYK, RPS16, GPAT2, CCHCR1, RAD51C, APEH, HINT1, RNF5, SLC7A9, NTN5, ZNF664, LNPEP, SLC15A2, PSCA, DPEP1, USP24, PIGV, DLK1, CPNE7, PRR12, ZFP57, VPS9D1, HACD3, CST2, UVSSA, KAT5, CCT6A, CRIP3, ORMDL3, EIF3C, LAMC1, MYO19, FLT3, THOC7, CEP170, SLC6A13, FADS3, PTPN12, HERC4, CHRNB1, DNAJB4, ARF5, PPM1E, ZBTB38, VCL, SYPL2, VIL1, CTSS, PRDX1, ITIH1, PAX8, CCAR2, MAN2C1, IFT70A, ATXN7L2, CASP9, MICB, CHRDL2, AFG2B, PLCD4, PARP6, CD86, TCEA3, GIGYF2, UBE2Q2, BDH2, NDST2, TXNL4A, MIPOL1, FLAD1, CHD4, RBBP5, GNL3, PLCG1, MAP3K11, KDM5A, RNF212, CD68, ITIH3, CST7, USP37, TRIM11, PLA2G4B, LEAP2, ABHD12, SLC48A1, FAM117B, MUC13, STBD1, TMEM79, CREB1, CST9, PLG, ATXN2L, GUSB, GUF1, HBE1, ACP1, NOTCH4, COL18A1, CCDC77, PDLIM4, DBNDD1, MPI, NRBP1, PCNX3, OGDHL, ANKRD27, LPA, ALMS1, MGMT, RMDN3, MON1A, CXCL10, VAT1, RARG, ETNPPL, ALDH1L1, KLHL24, UBE2H, TMA7, SMCR8, MUC1, NRG4, FAM47E, SLC22A1, BRCA1, CSK, MAT1A, TMEM258, NPLOC4, SPRYD4, FARSA, HGFAC, CWH43, NDUFAF1, MARVELD3, DNA2, LLGL1, TSPAN33, IGDCC4, SELENOH, CHMP1A, DNAH1, SLC39A5, ATP13A1, EIF1AD, DNER, FCN3, APOL3, PDCD5, IRF5, PGAP3, GSDMB, RAMP3, ZBTB46, PPP2R1B, BLTP3A, ERAP2, FARP2, L3MBTL3, ASAH2B, APOC1, CAD, MANBA, PLEKHA3, LUZP1, THBS3, RMDN1, SHROOM3, TMEM127, MSH6, NUMA1, NIPSNAP2, LAMA5, DLK2, RPP25, STAT3, SH2B1, RNFT1, PBRM1, FADS1, BIN3, TARS2, NPNT, FGF5, TMEM151A, TMEM125, DAXX, OPRL1, CPXM1, CELSR2, ITPA, CTRC, ARHGAP10, SNUPN, OAF, KRTCAP3, A3GALT2, NMB, NFE2L1, RIT1, ENTPD6, SDCCAG8, ZNF875, SHF, LRRC46, MRPL41, CTSB, ADK, NOG, ZNHIT3, INHBB, PPP1R16A, TUFM, COL2A1, AGER, PITPNC1, LIME1, APMAP, RTF1, ENSA, GSTA2, DMTN, ABCF2, FLRT3, BSN, INHBC, ZNF436, ZNF19, OSBPL11, POLD3, DAG1, C9, RUFY2, PRMT6, GLYCTK, EMILIN3, FAHD2B, CDC14A
Column: 13059_2023_2993_MOESM1_ESM.xlsx-Tab_S6-Unnamed_1

Paper: PMC10291807
